Paper: PMC11668653
Source: Rummagene, which extracts columns of genes from supplementary tables. Genes are given as human symbols even where the study used another organism, and not in the table's order.

Column: fimmu-15-1449969.nxml-Table_1-Classification
Genes (6): NLRP7, NLRP12, NLRC4, NLRP6, NLRP3, NLRP10
